Gene lists read by software from the paper's tables and supplementary files (Rummagene). Names were converted to human gene symbols, whatever the organism studied; row order is not kept.

Genes (6): PPP2CA, PPP5C, GAPDH, TSC22D3, TRAF3, PPP1CA
Column: main.nxml--Gene_name
Caption: Green PCR Master Mix (Life technologies) and 0.125 μM of each primer ([11] and **Table 1**)  Real-time PCR primersCAP-1GAPDHGILZPPP5CPPP1CAPPP2CA

Paper: PMC3741917
